Paper: PMC12171287
Source: Rummagene, which extracts columns of genes from supplementary tables. Genes are given as human symbols even where the study used another organism, and not in the table's order.

Column: fmed-12-1582066.nxml-Table_1-Gene
Genes (18): AKT1 ALB BCL2 CASP3 CCL2 GAPDH ICAM1 IL6 MADCAM1 MAPK3 MMP9 MUC2 PTGS2 RLN1 RLN2 RLN3 TJP1 TP53
